Paper: PMC6962646 (part 11 of 15)
Source: Rummagene, which extracts columns of genes from supplementary tables. Genes are given as human symbols even where the study used another organism, and not in the table's order.

Column: mmc2.xlsx-StemCell_Genesets_2018-Unnamed_509
Caption: (Figure S6C). Direct, pairwise comparison of gene set enrichment analysis (Schwarzer et al., 2017) (**Table S3**)  Table S3. Gene Sets for Gene Set Enrichment Analysis
Genes (8): COCH, ELAPOR1, FEV, GPM6B, PCLAF, PDK1, PTGS1, UNC5C

Column: mmc2.xlsx-StemCell_Genesets_2018-Unnamed_510
Caption: (Figure S6C). Direct, pairwise comparison of gene set enrichment analysis (Schwarzer et al., 2017) (**Table S3**)  Table S3. Gene Sets for Gene Set Enrichment Analysis
Genes (8): CAP2, COL24A1, EGR3, MLXIPL, PTPRE, TWF2, UNC5D, ZNF703

Column: mmc2.xlsx-StemCell_Genesets_2018-Unnamed_511
Caption: (Figure S6C). Direct, pairwise comparison of gene set enrichment analysis (Schwarzer et al., 2017) (**Table S3**)  Table S3. Gene Sets for Gene Set Enrichment Analysis
Genes (8): ANXA2R, DMAC2, ERRFI1, NEUROG2, PTPRK, SLC6A1, UNCX, VSTM4

Column: mmc2.xlsx-StemCell_Genesets_2018-Unnamed_512
Caption: (Figure S6C). Direct, pairwise comparison of gene set enrichment analysis (Schwarzer et al., 2017) (**Table S3**)  Table S3. Gene Sets for Gene Set Enrichment Analysis
Genes (8): DKK1, HOXB8, KIF3A, NAV2, NECTIN2, PTPRF, TFAP2B, VAX1

Column: mmc2.xlsx-StemCell_Genesets_2018-Unnamed_513
Caption: (Figure S6C). Direct, pairwise comparison of gene set enrichment analysis (Schwarzer et al., 2017) (**Table S3**)  Table S3. Gene Sets for Gene Set Enrichment Analysis
Genes (8): CBX8, GPC4, HOXB3, LIMD2, NMI, RAB31, SLITRK4, VAX2

Column: mmc2.xlsx-StemCell_Genesets_2018-Unnamed_514
Caption: (Figure S6C). Direct, pairwise comparison of gene set enrichment analysis (Schwarzer et al., 2017) (**Table S3**)  Table S3. Gene Sets for Gene Set Enrichment Analysis
Genes (8): DENND5A, DGCR6, DSCC1, KCNAB2, MT1H, NPAS2, NT5C1A, VGLL2

Column: mmc2.xlsx-StemCell_Genesets_2018-Unnamed_515
Caption: (Figure S6C). Direct, pairwise comparison of gene set enrichment analysis (Schwarzer et al., 2017) (**Table S3**)  Table S3. Gene Sets for Gene Set Enrichment Analysis
Genes (8): CRHBP, FOXL2, HSF4, NKX2-8, RAC3, VSX1, ZBED8, ZFYVE26

Column: mmc2.xlsx-StemCell_Genesets_2018-Unnamed_516
Caption: (Figure S6C). Direct, pairwise comparison of gene set enrichment analysis (Schwarzer et al., 2017) (**Table S3**)  Table S3. Gene Sets for Gene Set Enrichment Analysis
Genes (8): FOXL2, GALNT17, HERPUD2, ITGA4, OSGIN2, PRKCE, RAI14, SLC32A1

Column: mmc2.xlsx-StemCell_Genesets_2018-Unnamed_517
Caption: (Figure S6C). Direct, pairwise comparison of gene set enrichment analysis (Schwarzer et al., 2017) (**Table S3**)  Table S3. Gene Sets for Gene Set Enrichment Analysis
Genes (7): ADAMTS15, ADCYAP1, RACGAP1, RAMP2, ST3GAL6, SYNE3, WDR54

Column: mmc2.xlsx-StemCell_Genesets_2018-Unnamed_518
Caption: (Figure S6C). Direct, pairwise comparison of gene set enrichment analysis (Schwarzer et al., 2017) (**Table S3**)  Table S3. Gene Sets for Gene Set Enrichment Analysis
Genes (8): GABRG3, IPO5, OPRD1, RANBP17, SLITRK3, VSX1, WRAP73, ZSCAN32

Column: mmc2.xlsx-StemCell_Genesets_2018-Unnamed_519
Caption: (Figure S6C). Direct, pairwise comparison of gene set enrichment analysis (Schwarzer et al., 2017) (**Table S3**)  Table S3. Gene Sets for Gene Set Enrichment Analysis
Genes (8): BLZF1, ELOVL4, HES2, HOXA1, LHX8, RAPH1, SHISAL2A, WNT1

Column: mmc2.xlsx-StemCell_Genesets_2018-Unnamed_520
Caption: (Figure S6C). Direct, pairwise comparison of gene set enrichment analysis (Schwarzer et al., 2017) (**Table S3**)  Table S3. Gene Sets for Gene Set Enrichment Analysis
Genes (8): HHEX, RARG, SERPINB7, SLC12A5, TAC1, TMEM163, WNK4, WNT16

Column: mmc2.xlsx-StemCell_Genesets_2018-Unnamed_521
Caption: (Figure S6C). Direct, pairwise comparison of gene set enrichment analysis (Schwarzer et al., 2017) (**Table S3**)  Table S3. Gene Sets for Gene Set Enrichment Analysis
Genes (8): DUSP6, H4C14, RASAL2, RHOQ, SCD5, SRD5A2, STIP1, WNT2B

Column: mmc2.xlsx-StemCell_Genesets_2018-Unnamed_522
Caption: (Figure S6C). Direct, pairwise comparison of gene set enrichment analysis (Schwarzer et al., 2017) (**Table S3**)  Table S3. Gene Sets for Gene Set Enrichment Analysis
Genes (8): ANP32A, CFAP91, PLXNA2, PRKG1, PTGER4, RASD1, SHANK2, WNT3

Column: mmc2.xlsx-StemCell_Genesets_2018-Unnamed_523
Caption: (Figure S6C). Direct, pairwise comparison of gene set enrichment analysis (Schwarzer et al., 2017) (**Table S3**)  Table S3. Gene Sets for Gene Set Enrichment Analysis
Genes (8): BTN3A3, KLF4, MAL, NBR1, OTOP2, RBM24, TGFA, WNT5A

Column: mmc2.xlsx-StemCell_Genesets_2018-Unnamed_524
Caption: (Figure S6C). Direct, pairwise comparison of gene set enrichment analysis (Schwarzer et al., 2017) (**Table S3**)  Table S3. Gene Sets for Gene Set Enrichment Analysis
Genes (8): ABCC8, FFAR4, GMPR2, HCFC2, RAB33A, RBBP7, RBPMS, WT1

Column: mmc2.xlsx-StemCell_Genesets_2018-Unnamed_525
Caption: (Figure S6C). Direct, pairwise comparison of gene set enrichment analysis (Schwarzer et al., 2017) (**Table S3**)  Table S3. Gene Sets for Gene Set Enrichment Analysis
Genes (8): ABCC5, CLIC6, DUSP3, EFNA1, NKX2-1, PTGR3, RASL10A, RCN3

Column: mmc2.xlsx-StemCell_Genesets_2018-Unnamed_526
Caption: (Figure S6C). Direct, pairwise comparison of gene set enrichment analysis (Schwarzer et al., 2017) (**Table S3**)  Table S3. Gene Sets for Gene Set Enrichment Analysis
Genes (8): ADRB2, ARHGEF28, CXCL16, DTYMK, NOL4, SLC1A4, ZAR1, ZNF436

Column: mmc2.xlsx-StemCell_Genesets_2018-Unnamed_527
Caption: (Figure S6C). Direct, pairwise comparison of gene set enrichment analysis (Schwarzer et al., 2017) (**Table S3**)  Table S3. Gene Sets for Gene Set Enrichment Analysis
Genes (8): ATP6V1G1, BGLAP, IL17D, PCDH11X, PXMP2, RGS22, TFAP2E, ZC3HAV1

Column: mmc2.xlsx-StemCell_Genesets_2018-Unnamed_528
Caption: (Figure S6C). Direct, pairwise comparison of gene set enrichment analysis (Schwarzer et al., 2017) (**Table S3**)  Table S3. Gene Sets for Gene Set Enrichment Analysis
Genes (8): C2CD4A, CYREN, EPB41L4A, ETV7, RGS7BP, TRAF1, WNT7A, ZEB2

Column: mmc2.xlsx-StemCell_Genesets_2018-Unnamed_529
Caption: (Figure S6C). Direct, pairwise comparison of gene set enrichment analysis (Schwarzer et al., 2017) (**Table S3**)  Table S3. Gene Sets for Gene Set Enrichment Analysis
Genes (7): ARID3C, CDX2, ERBB4, KCNK3, OVOL1, PRPS2, RGS9BP

Column: mmc2.xlsx-StemCell_Genesets_2018-Unnamed_530
Caption: (Figure S6C). Direct, pairwise comparison of gene set enrichment analysis (Schwarzer et al., 2017) (**Table S3**)  Table S3. Gene Sets for Gene Set Enrichment Analysis
Genes (7): ADRB1, FBXO36, GPR158, HTR1E, LRP8, RHOB, TCEAL8

Column: mmc2.xlsx-StemCell_Genesets_2018-Unnamed_531
Caption: (Figure S6C). Direct, pairwise comparison of gene set enrichment analysis (Schwarzer et al., 2017) (**Table S3**)  Table S3. Gene Sets for Gene Set Enrichment Analysis
Genes (8): ASTN1, LHX6, NDC1, NPAS4, PAX9, RHOBTB1, SAT1, ZFPM1

Column: mmc2.xlsx-StemCell_Genesets_2018-Unnamed_532
Caption: (Figure S6C). Direct, pairwise comparison of gene set enrichment analysis (Schwarzer et al., 2017) (**Table S3**)  Table S3. Gene Sets for Gene Set Enrichment Analysis
Genes (8): CXCL10, FOXD4L4, HS3ST3B1, KCNK1, PCDH10, RHOBTB3, TAC1, ZFPM2

Column: mmc2.xlsx-StemCell_Genesets_2018-Unnamed_533
Caption: (Figure S6C). Direct, pairwise comparison of gene set enrichment analysis (Schwarzer et al., 2017) (**Table S3**)  Table S3. Gene Sets for Gene Set Enrichment Analysis
Genes (8): EGFLAM, GADD45G, HOXB8, POC1B, RHOD, RMDN1, VAX1, ZIC1

Column: mmc2.xlsx-StemCell_Genesets_2018-Unnamed_534
Caption: (Figure S6C). Direct, pairwise comparison of gene set enrichment analysis (Schwarzer et al., 2017) (**Table S3**)  Table S3. Gene Sets for Gene Set Enrichment Analysis
Genes (8): DUOXA2, GPR88, MRPS35, NOS1, NPR3, RHOJ, UBFD1, ZIC4

Column: mmc2.xlsx-StemCell_Genesets_2018-Unnamed_535
Caption: (Figure S6C). Direct, pairwise comparison of gene set enrichment analysis (Schwarzer et al., 2017) (**Table S3**)  Table S3. Gene Sets for Gene Set Enrichment Analysis
Genes (8): ADRA2A, CCDC117, GUCD1, KCNH3, PCDH8, PRKCB, RHOQ, ZNRF4

Column: mmc2.xlsx-StemCell_Genesets_2018-Unnamed_536
Caption: (Figure S6C). Direct, pairwise comparison of gene set enrichment analysis (Schwarzer et al., 2017) (**Table S3**)  Table S3. Gene Sets for Gene Set Enrichment Analysis
Genes (7): FIGLA, HOXC4, LYSMD2, OCA2, PROK2, RHPN2, TPGS2

Column: mmc2.xlsx-StemCell_Genesets_2018-Unnamed_537
Caption: (Figure S6C). Direct, pairwise comparison of gene set enrichment analysis (Schwarzer et al., 2017) (**Table S3**)  Table S3. Gene Sets for Gene Set Enrichment Analysis
Genes (7): ANKRD27, CCDC88A, GATA2, GDNF, LTK, RIN1, RPAP1

Column: mmc2.xlsx-StemCell_Genesets_2018-Unnamed_538
Caption: (Figure S6C). Direct, pairwise comparison of gene set enrichment analysis (Schwarzer et al., 2017) (**Table S3**)  Table S3. Gene Sets for Gene Set Enrichment Analysis
Genes (5): CACNB2, INPP4A, MEX3D, NEUROD2, USP15

Column: mmc2.xlsx-StemCell_Genesets_2018-Unnamed_539
Caption: (Figure S6C). Direct, pairwise comparison of gene set enrichment analysis (Schwarzer et al., 2017) (**Table S3**)  Table S3. Gene Sets for Gene Set Enrichment Analysis
Genes (7): ASTN2, DMRT1, HCLS1, KRTAP3-1, PTHLH, RNF150, ZBTB16

Column: mmc2.xlsx-StemCell_Genesets_2018-Unnamed_540
Caption: (Figure S6C). Direct, pairwise comparison of gene set enrichment analysis (Schwarzer et al., 2017) (**Table S3**)  Table S3. Gene Sets for Gene Set Enrichment Analysis
Genes (7): COL9A2, EPAS1, EPS8, MAN2B2, PAX7, RNF207, SYNE1

Column: mmc2.xlsx-StemCell_Genesets_2018-Unnamed_541
Caption: (Figure S6C). Direct, pairwise comparison of gene set enrichment analysis (Schwarzer et al., 2017) (**Table S3**)  Table S3. Gene Sets for Gene Set Enrichment Analysis
Genes (7): EPAS1, FOXD4L4, LSS, NCAM1, NEUROG1, OSR2, ROR1

Column: mmc2.xlsx-StemCell_Genesets_2018-Unnamed_542
Caption: (Figure S6C). Direct, pairwise comparison of gene set enrichment analysis (Schwarzer et al., 2017) (**Table S3**)  Table S3. Gene Sets for Gene Set Enrichment Analysis
Genes (7): HMOX1, NKX3-2, PTGER2, RASGRP1, RTN2, UBE2S, ZCCHC2

Column: mmc2.xlsx-StemCell_Genesets_2018-Unnamed_543
Caption: (Figure S6C). Direct, pairwise comparison of gene set enrichment analysis (Schwarzer et al., 2017) (**Table S3**)  Table S3. Gene Sets for Gene Set Enrichment Analysis
Genes (7): ADRA2A, AIM2, CASP9, CCNA1, INSRR, KCNQ3, RTN4R

Column: mmc2.xlsx-StemCell_Genesets_2018-Unnamed_544
Caption: (Figure S6C). Direct, pairwise comparison of gene set enrichment analysis (Schwarzer et al., 2017) (**Table S3**)  Table S3. Gene Sets for Gene Set Enrichment Analysis
Genes (7): CD46, CSMD1, DCC, MREG, OVOL1, RTN4RL1, TLL1

Column: mmc2.xlsx-StemCell_Genesets_2018-Unnamed_545
Caption: (Figure S6C). Direct, pairwise comparison of gene set enrichment analysis (Schwarzer et al., 2017) (**Table S3**)  Table S3. Gene Sets for Gene Set Enrichment Analysis
Genes (7): C11orf96, CDCA7, LRBA, PITX2, PTGFR, RUNX2, VDR

Column: mmc2.xlsx-StemCell_Genesets_2018-Unnamed_546
Caption: (Figure S6C). Direct, pairwise comparison of gene set enrichment analysis (Schwarzer et al., 2017) (**Table S3**)  Table S3. Gene Sets for Gene Set Enrichment Analysis
Genes (7): CBR3, CHODL, FAM120AOS, GLIPR2, SGSM1, TMOD2, ZNF365

Column: mmc2.xlsx-StemCell_Genesets_2018-Unnamed_547
Caption: (Figure S6C). Direct, pairwise comparison of gene set enrichment analysis (Schwarzer et al., 2017) (**Table S3**)  Table S3. Gene Sets for Gene Set Enrichment Analysis
Genes (7): ANKRD18A, CDT1, CHMP5, HSPA1B, MSC, MSX1, RYR1

Column: mmc2.xlsx-StemCell_Genesets_2018-Unnamed_548
Caption: (Figure S6C). Direct, pairwise comparison of gene set enrichment analysis (Schwarzer et al., 2017) (**Table S3**)  Table S3. Gene Sets for Gene Set Enrichment Analysis
Genes (7): ADPRHL1, ASCL1, CNTFR, GRM7, MAX, RYR2, ZCCHC14

Column: mmc2.xlsx-StemCell_Genesets_2018-Unnamed_549
Caption: (Figure S6C). Direct, pairwise comparison of gene set enrichment analysis (Schwarzer et al., 2017) (**Table S3**)  Table S3. Gene Sets for Gene Set Enrichment Analysis
Genes (7): GPR101, ISL1, KAZALD1, LRRCC1, RRBP1, SAMD14, TIGD3

Column: mmc2.xlsx-StemCell_Genesets_2018-Unnamed_550
Caption: (Figure S6C). Direct, pairwise comparison of gene set enrichment analysis (Schwarzer et al., 2017) (**Table S3**)  Table S3. Gene Sets for Gene Set Enrichment Analysis
Genes (6): HIRA, NR2C2AP, PLPPR1, PTF1A, SAMHD1, STEAP4

Column: mmc2.xlsx-StemCell_Genesets_2018-Unnamed_551
Caption: (Figure S6C). Direct, pairwise comparison of gene set enrichment analysis (Schwarzer et al., 2017) (**Table S3**)  Table S3. Gene Sets for Gene Set Enrichment Analysis
Genes (6): GATM, LOX, PAFAH1B1, PITX1, RABGGTB, SASH1

Column: mmc2.xlsx-StemCell_Genesets_2018-Unnamed_552
Caption: (Figure S6C). Direct, pairwise comparison of gene set enrichment analysis (Schwarzer et al., 2017) (**Table S3**)  Table S3. Gene Sets for Gene Set Enrichment Analysis
Genes (7): DIS3, GSN, KCNH3, LGR5, SCCPDH, WNT1, YIPF5

Column: mmc2.xlsx-StemCell_Genesets_2018-Unnamed_553
Caption: (Figure S6C). Direct, pairwise comparison of gene set enrichment analysis (Schwarzer et al., 2017) (**Table S3**)  Table S3. Gene Sets for Gene Set Enrichment Analysis
Genes (7): CRMP1, EGFR, HOXA9, OTX2, PELI3, SCIN, WT1

Column: mmc2.xlsx-StemCell_Genesets_2018-Unnamed_554
Caption: (Figure S6C). Direct, pairwise comparison of gene set enrichment analysis (Schwarzer et al., 2017) (**Table S3**)  Table S3. Gene Sets for Gene Set Enrichment Analysis
Genes (6): GPRC5B, PCDH8, RNF182, SCN1B, SRPX2, TM6SF1

Column: mmc2.xlsx-StemCell_Genesets_2018-Unnamed_555
Caption: (Figure S6C). Direct, pairwise comparison of gene set enrichment analysis (Schwarzer et al., 2017) (**Table S3**)  Table S3. Gene Sets for Gene Set Enrichment Analysis
Genes (7): FAM163A, FFAR4, HES2, IL15RA, OGT, SCRN1, ZFAND1

Column: mmc2.xlsx-StemCell_Genesets_2018-Unnamed_556
Caption: (Figure S6C). Direct, pairwise comparison of gene set enrichment analysis (Schwarzer et al., 2017) (**Table S3**)  Table S3. Gene Sets for Gene Set Enrichment Analysis
Genes (6): DNA2, EGR3, KCNMA1, OTP, SCT, THSD1

Column: mmc2.xlsx-StemCell_Genesets_2018-Unnamed_557
Caption: (Figure S6C). Direct, pairwise comparison of gene set enrichment analysis (Schwarzer et al., 2017) (**Table S3**)  Table S3. Gene Sets for Gene Set Enrichment Analysis
Genes (7): BNC1, CXorf58, FBP1, RGS10, SEC31B, TMEM154, TMEM63B

Column: mmc2.xlsx-StemCell_Genesets_2018-Unnamed_558
Caption: (Figure S6C). Direct, pairwise comparison of gene set enrichment analysis (Schwarzer et al., 2017) (**Table S3**)  Table S3. Gene Sets for Gene Set Enrichment Analysis
Genes (6): EN2, HOXD11, ITGB3BP, PRICKLE1, PRKAB2, SEMA3D

Column: mmc2.xlsx-StemCell_Genesets_2018-Unnamed_559
Caption: (Figure S6C). Direct, pairwise comparison of gene set enrichment analysis (Schwarzer et al., 2017) (**Table S3**)  Table S3. Gene Sets for Gene Set Enrichment Analysis
Genes (6): CCNE2, CD47, GAD2, GPR50, SEMA4C, SLC18A3

Column: mmc2.xlsx-StemCell_Genesets_2018-Unnamed_560
Caption: (Figure S6C). Direct, pairwise comparison of gene set enrichment analysis (Schwarzer et al., 2017) (**Table S3**)  Table S3. Gene Sets for Gene Set Enrichment Analysis
Genes (7): CLDN12, CNRIP1, DPY30, KLHL13, PAX3, PRKCE, SELENON

Column: mmc2.xlsx-StemCell_Genesets_2018-Unnamed_561
Caption: (Figure S6C). Direct, pairwise comparison of gene set enrichment analysis (Schwarzer et al., 2017) (**Table S3**)  Table S3. Gene Sets for Gene Set Enrichment Analysis
Genes (7): EFHC1, GFRA1, HFE, IL20RA, PPM1E, SERPINH1, TLX3

Column: mmc2.xlsx-StemCell_Genesets_2018-Unnamed_562
Caption: (Figure S6C). Direct, pairwise comparison of gene set enrichment analysis (Schwarzer et al., 2017) (**Table S3**)  Table S3. Gene Sets for Gene Set Enrichment Analysis
Genes (6): CLIP4, ESPN, FFAR4, FGF7, MEAF6, SEZ6L2

Column: mmc2.xlsx-StemCell_Genesets_2018-Unnamed_563
Caption: (Figure S6C). Direct, pairwise comparison of gene set enrichment analysis (Schwarzer et al., 2017) (**Table S3**)  Table S3. Gene Sets for Gene Set Enrichment Analysis
Genes (7): CBLN1, CBX4, LRP2, SFMBT2, SLC39A7, THEMIS2, WASL

Column: mmc2.xlsx-StemCell_Genesets_2018-Unnamed_564
Caption: (Figure S6C). Direct, pairwise comparison of gene set enrichment analysis (Schwarzer et al., 2017) (**Table S3**)  Table S3. Gene Sets for Gene Set Enrichment Analysis
Genes (7): ADAMTS14, DYNC2I2, FZD2, PAPPA, PRDM12, SH3BGRL2, UCP1

Column: mmc2.xlsx-StemCell_Genesets_2018-Unnamed_565
Caption: (Figure S6C). Direct, pairwise comparison of gene set enrichment analysis (Schwarzer et al., 2017) (**Table S3**)  Table S3. Gene Sets for Gene Set Enrichment Analysis
Genes (7): BANF1, DIO3, EN1, HOXC6, SH3PXD2B, SLCO5A1, WNT16

Column: mmc2.xlsx-StemCell_Genesets_2018-Unnamed_566
Caption: (Figure S6C). Direct, pairwise comparison of gene set enrichment analysis (Schwarzer et al., 2017) (**Table S3**)  Table S3. Gene Sets for Gene Set Enrichment Analysis
Genes (7): KCNQ3, LCOR, MKX, RAMAC, SHB, TFAP2E, VSIG2

Column: mmc2.xlsx-StemCell_Genesets_2018-Unnamed_567
Caption: (Figure S6C). Direct, pairwise comparison of gene set enrichment analysis (Schwarzer et al., 2017) (**Table S3**)  Table S3. Gene Sets for Gene Set Enrichment Analysis
Genes (7): GALNT3, LAYN, LXN, NR2F2, SGPP2, SHROOM3, SIX3

Column: mmc2.xlsx-StemCell_Genesets_2018-Unnamed_568
Caption: (Figure S6C). Direct, pairwise comparison of gene set enrichment analysis (Schwarzer et al., 2017) (**Table S3**)  Table S3. Gene Sets for Gene Set Enrichment Analysis
Genes (7): APOO, NIN, RPS6, SIRPA, SLC6A1, TTYH1, ZNFX1

Column: mmc2.xlsx-StemCell_Genesets_2018-Unnamed_569
Caption: (Figure S6C). Direct, pairwise comparison of gene set enrichment analysis (Schwarzer et al., 2017) (**Table S3**)  Table S3. Gene Sets for Gene Set Enrichment Analysis
Genes (7): ABTB2, ARHGEF7, EIF2AK1, OGFRL1, SIX5, TNFSF10, ZBTB7A

Column: mmc2.xlsx-StemCell_Genesets_2018-Unnamed_570
Caption: (Figure S6C). Direct, pairwise comparison of gene set enrichment analysis (Schwarzer et al., 2017) (**Table S3**)  Table S3. Gene Sets for Gene Set Enrichment Analysis
Genes (7): ALX1, CDK5R2, CYP26C1, RBP7, SLC16A13, SP100, TTF2

Column: mmc2.xlsx-StemCell_Genesets_2018-Unnamed_571
Caption: (Figure S6C). Direct, pairwise comparison of gene set enrichment analysis (Schwarzer et al., 2017) (**Table S3**)  Table S3. Gene Sets for Gene Set Enrichment Analysis
Genes (7): COL2A1, GHR, MAFB, RPRML, SLC16A14, TNFRSF19, VASN

Column: mmc2.xlsx-StemCell_Genesets_2018-Unnamed_572
Caption: (Figure S6C). Direct, pairwise comparison of gene set enrichment analysis (Schwarzer et al., 2017) (**Table S3**)  Table S3. Gene Sets for Gene Set Enrichment Analysis
Genes (6): GNG12, HTR2C, IRX1, MAB21L4, PJA2, SLC16A3

Column: mmc2.xlsx-StemCell_Genesets_2018-Unnamed_573
Caption: (Figure S6C). Direct, pairwise comparison of gene set enrichment analysis (Schwarzer et al., 2017) (**Table S3**)  Table S3. Gene Sets for Gene Set Enrichment Analysis
Genes (7): ALX3, ESAM, HOXA10, PAX8, PTGFR, SLC18A2, TCF4

Column: mmc2.xlsx-StemCell_Genesets_2018-Unnamed_574
Caption: (Figure S6C). Direct, pairwise comparison of gene set enrichment analysis (Schwarzer et al., 2017) (**Table S3**)  Table S3. Gene Sets for Gene Set Enrichment Analysis
Genes (6): COL9A2, HOXD13, LAMP3, MEGF11, PPM1E, RPP25L

Column: mmc2.xlsx-StemCell_Genesets_2018-Unnamed_575
Caption: (Figure S6C). Direct, pairwise comparison of gene set enrichment analysis (Schwarzer et al., 2017) (**Table S3**)  Table S3. Gene Sets for Gene Set Enrichment Analysis
Genes (7): GPC5, IDNK, SCP2, SGMS1, SLC22A4, SLC60A1, TLL1

Column: mmc2.xlsx-StemCell_Genesets_2018-Unnamed_576
Caption: (Figure S6C). Direct, pairwise comparison of gene set enrichment analysis (Schwarzer et al., 2017) (**Table S3**)  Table S3. Gene Sets for Gene Set Enrichment Analysis
Genes (7): HOXB7, HSPA6, IFIT5, MNX1, PPP1R26, SLC27A3, SYTL4

Column: mmc2.xlsx-StemCell_Genesets_2018-Unnamed_577
Caption: (Figure S6C). Direct, pairwise comparison of gene set enrichment analysis (Schwarzer et al., 2017) (**Table S3**)  Table S3. Gene Sets for Gene Set Enrichment Analysis
Genes (7): CDH7, EFNA3, IDS, MAPK4, SLC2A10, UHRF1, ZIC1

Column: mmc2.xlsx-StemCell_Genesets_2018-Unnamed_578
Caption: (Figure S6C). Direct, pairwise comparison of gene set enrichment analysis (Schwarzer et al., 2017) (**Table S3**)  Table S3. Gene Sets for Gene Set Enrichment Analysis
Genes (7): F2RL1, FNDC3B, KLHL35, NAGS, POLR2I, SLC2A8, WNT2

Column: mmc2.xlsx-StemCell_Genesets_2018-Unnamed_579
Caption: (Figure S6C). Direct, pairwise comparison of gene set enrichment analysis (Schwarzer et al., 2017) (**Table S3**)  Table S3. Gene Sets for Gene Set Enrichment Analysis
Genes (5): DUOXA1, EGR4, SLC35D3, TOP2A, ZFHX4

Column: mmc2.xlsx-StemCell_Genesets_2018-Unnamed_580
Caption: (Figure S6C). Direct, pairwise comparison of gene set enrichment analysis (Schwarzer et al., 2017) (**Table S3**)  Table S3. Gene Sets for Gene Set Enrichment Analysis
Genes (7): CALCA, COMMD3, INPP5F, MT1M, NRG1, OASL, SLC4A3

Column: mmc2.xlsx-StemCell_Genesets_2018-Unnamed_581
Caption: (Figure S6C). Direct, pairwise comparison of gene set enrichment analysis (Schwarzer et al., 2017) (**Table S3**)  Table S3. Gene Sets for Gene Set Enrichment Analysis
Genes (7): KCNQ1, MAP2, MLLT3, PARD3, POU4F1, SLC4A8, TGFB1I1

Column: mmc2.xlsx-StemCell_Genesets_2018-Unnamed_582
Caption: (Figure S6C). Direct, pairwise comparison of gene set enrichment analysis (Schwarzer et al., 2017) (**Table S3**)  Table S3. Gene Sets for Gene Set Enrichment Analysis
Genes (7): BARHL2, C3orf52, GSC2, HDAC2, KCNJ6, SLC6A9, SSTR1

Column: mmc2.xlsx-StemCell_Genesets_2018-Unnamed_583
Caption: (Figure S6C). Direct, pairwise comparison of gene set enrichment analysis (Schwarzer et al., 2017) (**Table S3**)  Table S3. Gene Sets for Gene Set Enrichment Analysis
Genes (7): CNNM1, GTPBP4, KCNK2, LPL, OLIG1, PML, SLC7A8

Column: mmc2.xlsx-StemCell_Genesets_2018-Unnamed_584
Caption: (Figure S6C). Direct, pairwise comparison of gene set enrichment analysis (Schwarzer et al., 2017) (**Table S3**)  Table S3. Gene Sets for Gene Set Enrichment Analysis
Genes (7): KCNK13, NHERF2, NUP98, OCA2, PDE8A, SLCO5A1, TONSL

Column: mmc2.xlsx-StemCell_Genesets_2018-Unnamed_585
Caption: (Figure S6C). Direct, pairwise comparison of gene set enrichment analysis (Schwarzer et al., 2017) (**Table S3**)  Table S3. Gene Sets for Gene Set Enrichment Analysis
Genes (7): BRINP3, CEP19, ERMARD, GHR, GHSR, GSX1, PRELID3A

Column: mmc2.xlsx-StemCell_Genesets_2018-Unnamed_586
Caption: (Figure S6C). Direct, pairwise comparison of gene set enrichment analysis (Schwarzer et al., 2017) (**Table S3**)  Table S3. Gene Sets for Gene Set Enrichment Analysis
Genes (5): CACNA1E, CCPG1, CDCA8, MMD2, SMAD6

Column: mmc2.xlsx-StemCell_Genesets_2018-Unnamed_587
Caption: (Figure S6C). Direct, pairwise comparison of gene set enrichment analysis (Schwarzer et al., 2017) (**Table S3**)  Table S3. Gene Sets for Gene Set Enrichment Analysis
Genes (6): ANKRD11, GUCY1A1, KIFC1, MYO1E, RSPO3, SMAD7

Column: mmc2.xlsx-StemCell_Genesets_2018-Unnamed_588
Caption: (Figure S6C). Direct, pairwise comparison of gene set enrichment analysis (Schwarzer et al., 2017) (**Table S3**)  Table S3. Gene Sets for Gene Set Enrichment Analysis
Genes (7): ATAD2, FGF5, GSX2, ROBO4, SND1, ZBTB16, ZFYVE28

Column: mmc2.xlsx-StemCell_Genesets_2018-Unnamed_589
Caption: (Figure S6C). Direct, pairwise comparison of gene set enrichment analysis (Schwarzer et al., 2017) (**Table S3**)  Table S3. Gene Sets for Gene Set Enrichment Analysis
Genes (7): CASP6, HIVEP3, JUN, KIRREL3, POU3F4, RGS9BP, SNPH

Column: mmc2.xlsx-StemCell_Genesets_2018-Unnamed_590
Caption: (Figure S6C). Direct, pairwise comparison of gene set enrichment analysis (Schwarzer et al., 2017) (**Table S3**)  Table S3. Gene Sets for Gene Set Enrichment Analysis
Genes (7): FSAF1, GATA3, KY, PITX1, PRDM12, RBPJ, SNTA1

Column: mmc2.xlsx-StemCell_Genesets_2018-Unnamed_591
Caption: (Figure S6C). Direct, pairwise comparison of gene set enrichment analysis (Schwarzer et al., 2017) (**Table S3**)  Table S3. Gene Sets for Gene Set Enrichment Analysis
Genes (7): ADAM8, DMRT2, KIF22, OSR1, PTGFR, SNTB1, UCN

Column: mmc2.xlsx-StemCell_Genesets_2018-Unnamed_592
Caption: (Figure S6C). Direct, pairwise comparison of gene set enrichment analysis (Schwarzer et al., 2017) (**Table S3**)  Table S3. Gene Sets for Gene Set Enrichment Analysis
Genes (7): CD34, DGKD, MAB21L1, RAB33A, SET, SNX24, WNT3A

Column: mmc2.xlsx-StemCell_Genesets_2018-Unnamed_593
Caption: (Figure S6C). Direct, pairwise comparison of gene set enrichment analysis (Schwarzer et al., 2017) (**Table S3**)  Table S3. Gene Sets for Gene Set Enrichment Analysis
Genes (6): C5, ITPKB, MX2, PHOX2B, PTGR3, SOCS2

Column: mmc2.xlsx-StemCell_Genesets_2018-Unnamed_594
Caption: (Figure S6C). Direct, pairwise comparison of gene set enrichment analysis (Schwarzer et al., 2017) (**Table S3**)  Table S3. Gene Sets for Gene Set Enrichment Analysis
Genes (7): CDH7, CLDN14, HRK, LGI3, PENK, RDM1, SORBS3

Column: mmc2.xlsx-StemCell_Genesets_2018-Unnamed_595
Caption: (Figure S6C). Direct, pairwise comparison of gene set enrichment analysis (Schwarzer et al., 2017) (**Table S3**)  Table S3. Gene Sets for Gene Set Enrichment Analysis
Genes (7): FBN2, FGF9, GUCY1A1, KCNQ5, RABEP1, SORCS2, TBC1D8B

Column: mmc2.xlsx-StemCell_Genesets_2018-Unnamed_596
Caption: (Figure S6C). Direct, pairwise comparison of gene set enrichment analysis (Schwarzer et al., 2017) (**Table S3**)  Table S3. Gene Sets for Gene Set Enrichment Analysis
Genes (7): ATOH8, DGKG, DRD5, NR4A3, PALS1, RPL13, SOX3

Column: mmc2.xlsx-StemCell_Genesets_2018-Unnamed_597
Caption: (Figure S6C). Direct, pairwise comparison of gene set enrichment analysis (Schwarzer et al., 2017) (**Table S3**)  Table S3. Gene Sets for Gene Set Enrichment Analysis
Genes (7): CYP26A1, ELMOD1, GNA14, KIF20A, PPP1R3F, SLITRK1, SOX30

Column: mmc2.xlsx-StemCell_Genesets_2018-Unnamed_598
Caption: (Figure S6C). Direct, pairwise comparison of gene set enrichment analysis (Schwarzer et al., 2017) (**Table S3**)  Table S3. Gene Sets for Gene Set Enrichment Analysis
Genes (7): AMELX, CDH11, CYP26C1, SORCS3, SP7, TPCN1, UBE2B

Column: mmc2.xlsx-StemCell_Genesets_2018-Unnamed_599
Caption: (Figure S6C). Direct, pairwise comparison of gene set enrichment analysis (Schwarzer et al., 2017) (**Table S3**)  Table S3. Gene Sets for Gene Set Enrichment Analysis
Genes (7): GJB2, HOXB1, LAMP5, PRRG1, SCLY, SPHK1, UNC5B

Column: mmc2.xlsx-StemCell_Genesets_2018-Unnamed_600
Caption: (Figure S6C). Direct, pairwise comparison of gene set enrichment analysis (Schwarzer et al., 2017) (**Table S3**)  Table S3. Gene Sets for Gene Set Enrichment Analysis
Genes (7): ADRA1A, HOXC5, HOXD12, NPTX1, PRAC1, PSD3, SPRED3

Column: mmc2.xlsx-StemCell_Genesets_2018-Unnamed_601
Caption: (Figure S6C). Direct, pairwise comparison of gene set enrichment analysis (Schwarzer et al., 2017) (**Table S3**)  Table S3. Gene Sets for Gene Set Enrichment Analysis
Genes (7): FLRT2, HOXB2, INSM2, KIAA1217, MYO5B, RNF141, SPRY4

Column: mmc2.xlsx-StemCell_Genesets_2018-Unnamed_602
Caption: (Figure S6C). Direct, pairwise comparison of gene set enrichment analysis (Schwarzer et al., 2017) (**Table S3**)  Table S3. Gene Sets for Gene Set Enrichment Analysis
Genes (6): NBN, SFRP1, SLC27A2, SNAI2, SPOCK3, SRC
